Source: Rummagene, which extracts columns of genes from supplementary tables. Genes are given as human symbols even where the study used another organism, and not in the table's order.

Genes (8): C12orf57 C2 C3 C4A C5 C6 C7 C9
Column: 41598_2022_Article_16136.nxml--Patient_Code
Caption: developed a multiplex real-time PCR assay to evaluate bacterial co-infection. As shown in Table **3**  Fold-changes in co-infection bacteria’s concentrations in nasal tract of Navax and Control group after 3 days of treatmentControl groupC1C2C3C4C5C6C7C8H. influenzaeC9C10

Paper: PMC9297280
